Gene lists read by software from the paper's tables and supplementary files (Rummagene). Names were converted to human gene symbols, whatever the organism studied; row order is not kept.

Genes (5): CERS3, ADAMTS17, ALDH1A3, IGF1R, CHSY1
Column: fendo-08-00227.nxml--Gene
Caption: At **1**  Genes involved in the 15q26.2-q26.3 deletion of the patientIGF1RADAMTS17CERS3ALDH1A3CHSY1

Paper: PMC5595156
